Paper: PMC11337562
Gene lists read by software from the paper's tables and supplementary files (Rummagene). Names were converted to human gene symbols, whatever the organism studied; row order is not kept.

Column: 13018_2024_Article_5000.nxml-Table_1-Gene_subregion
Genes (12): FLNA, ACAN, FBN2, COL12A1, POC5, FLNB, COL5A2, FGFR3, FBN1, MAPK7, FN1, COL1A2
